Paper: PMC10053618 (part 5 of 10)
Gene lists read by software from the paper's tables and supplementary files (Rummagene). Names were converted to human gene symbols, whatever the organism studied; row order is not kept.

Column: 13073_2023_1169_MOESM3_ESM.xlsx-Table_S21-Unnamed_4
Genes (1996): A4GALT, AARS1, AASS, ABCA6, ABCA7, ABCC9, ABCE1, ABCF2, ABHD15, ABHD16A, ABHD17B, ABHD3, ABHD5, ABLIM3, ABRAXAS2, ABTB1, ACAA1, ACAD11, ACAD8, ACADSB, ACAP2, ACE, ACER2, ACKR3, ACOT11, ACOT7, ACOX1, ACP1, ACR, ACSL1, ACSS3, ACTN3, ACVR1, ACVRL1, ADA, ADAM19, ADAMTS2, ADAMTSL2, ADAR, ADCY4, ADGRA2, ADGRA3, ADGRB3, ADGRE5, ADGRG3, ADM, ADO, ADORA1, ADORA3, ADPRH, ADRA2A, ADRB1, AFF1, AGAP1, AGK, AGO4, AGPAT1, AGTPBP1, AIF1L, AIM2, AJAP1, AK3, AKAP10, AKIRIN1, AKIRIN2, AKR1B1, ALDH18A1, ALDH1B1, ALG12, ALG2, ALOX15B, ALOX5AP, ALPK1, ALPK2, ALPL, AMDHD2, AMN1, AMPH, ANK2, ANKRD13A, ANKRD13D, ANKRD2, ANKRD35, ANKRD52, ANKS1B, ANTXR2, ANXA3, ANXA6, AOC2, AOC3, AP1G1, AP3S2, AP5B1, APAF1, APBB1IP, APC, APEX1, API5, APIP, APLF, APMAP, APOL1, APOL2, APP, APPL1, APPL2, AQP1, ARAP1, AREL1, ARF3, ARFIP1, ARG2, ARHGAP24, ARHGAP26, ARHGAP27, ARHGEF11, ARHGEF15, ARHGEF25, ARHGEF40, ARHGEF5, ARID3A, ARID3B, ARID4B, ARL14EP, ARL2BP, ARL4A, ARMH2, ARMH4, ARPC1A, ARPC2, ARPC4, ARPC5L, ARPP21, ARRDC3, ARSA, ASAH1, ASAH2, ASAP1, ASB2, ASIC1, ASPRV1, ATF6, ATG16L2, ATG2A, ATG3, ATMIN, ATN1, ATP11A, ATP11B, ATP1A2, ATP2B2, ATP6V0A1, ATP6V0B, ATP6V1A, ATP7B, ATP8A2, ATXN1, ATXN10, ATXN7, ATXN7L3B, AUTS2, AVIL, AVL9, AVPR1A, B3GNT9, B4GALT4, B4GALT5, BABAM2, BACH1, BAIAP3, BASP1, BATF2, BAZ1A, BAZ2B, BCAM, BCL2, BCL2L1, BCL3, BCL6, BCL7C, BDKRB2, BEST1, BICC1, BIN1, BIN3, BIRC2, BIVM, BLMH, BLTP3B, BMAL1, BMP2K, BMPR1A, BORCS8, BRD8, BRI3, BST1, BTN2A1, BTN3A1, BTNL8, C10orf105, C17orf100, C1RL, C4BPA, C8orf88, C9orf72, CA4, CABP1, CACNA1C, CACNA2D2, CACUL1, CADM2, CADM4, CALM3, CAMK1, CAMK2G, CAMKK1, CAMKK2, CAMTA2, CAND1, CANT1, CAPN2, CAPN5, CARD6, CARD8, CARS1, CARS2, CASC3, CASP4, CASQ1, CAV2, CBL, CBS, CBX5, CCDC102A, CCDC141, CCDC152, CCDC159, CCDC17, CCDC28A, CCDC34, CCDC68, CCDC71L, CCDC92, CCL23, CCM2, CCN2, CCNDBP1, CCNL1, CCPG1, CCR5, CCSER2, CCT7, CD160, CD274, CD34, CD46, CD55, CD81, CDA, CDC42EP4, CDC42SE1, CDC50B, CDH23, CDH26, CDH5, CDK14, CDK19, CDO1, CDS2, CEACAM19, CEACAM3, CEACAM4, CEBPB, CELF1, CELF2, CELSR2, CENPK, CEP112, CEP295NL, CEP57L1, CEP63, CES4A, CFAP54, CFAP58, CFLAR, CGREF1, CHAMP1, CHD1L, CHMP1A, CHMP1B, CHMP2A, CHMP3, CHRNA10, CHST10, CHST14, CHST15, CHSY1, CHSY3, CIBAR1, CIMAP1B, CIRSR, CISD2, CISD3, CKAP4, CKLF, CLASRP, CLBA1, CLC, CLCC1, CLEC18A, CLEC1A, CLINT1, CLIP4, CLK3, CLMB, CLNS1A, CLTCL1, CMKLR1, CMTM1, CMTM4, CMTM5, CMTM6, CMTR2, CNEP1R1, CNN1, CNN2, CNN3, CNNM1, CNOT3, CNOT6L, CNR1, CNR2, CNTNAP1, CNTNAP3, CNTNAP3B, CNTNAP3C, COA1, COL13A1, COL4A2, COL6A1, COLQ, COP1, COPS4, COPS8, COPZ2, CORO1B, COX16, CPD, CPEB2, CPEB3, CPEB4, CPLANE1, CPLX1, CPNE3, CPNE4, CPPED1, CPQ, CPSF7, CR1, CREB1, CREB5, CREBBP, CREBRF, CRISPLD2, CRK, CROT, CRYL1, CRYZL1, CSAD, CSDE1, CSE1L, CSF2RB, CSNK1D, CSNK1G1, CSRNP1, CTBP2, CTBS, CTDP1, CTDSPL, CTR9, CTSA, CTSW, CTTN, CUL1, CUL3, CUX1, CWC25, CXCL16, CXCL5, CYB561, CYB5B, CYB5D1, CYB5R1, CYB5R2, CYB5R4, CYBC1, CYP27A1, CYP2J2, CYP7B1, CYRIB, CYSTM1, CYTH2, CYTH3, DAGLA, DBNDD2, DBNL, DCAF16, DCAF17, DCAF4L1, DCTN4, DDAH1, DDOST, DDR1, DDX1, DDX21, DDX47, DDX52, DDX60, DDX60L, DEDD2, DEF8, DENND11, DENND1B, DENND2A, DENND3, DENND4C, DENND5A, DEPTOR, DGCR2, DGKH, DGLUCY, DHRS13, DHRS3, DHTKD1, DHX34, DIP2B, DIPK1A, DIS3L, DLG5, DLGAP1, DLGAP2, DNAAF11, DNAAF5, DNAI4, DNAJB5, DNAJC5, DNAJC9, DNM1L, DNM2, DNTTIP1, DOCK4, DOCK5, DOCK6, DOCK7, DOK3, DPYD, DRAXIN, DRC8, DSC2, DSCAML1, DSEL, DST, DTHD1, DTX2, DTX3L, DYNC2I1, DYNC2LI1, DYNLT1, DYNLT5, DYRK1A, DYSF, DZIP3, EBF4, ECE1, ECPAS, EDEM2, EEF1AKMT1, EEF2K, EFCAB12, EFTUD2, EGLN1, EGLN2, EHD1, EID2, EID3, EIF1B, EIF2AK2, EIF2AK4, EIF2B4, EIF2S1, EIF3I, EIF4E3, EIF4ENIF1, EIF4G3, ELAC1, ELAVL1, ELF2, ELL, ELOVL4, EMC3, ENG, ENKD1, ENOPH1, ENOSF1, ENPP4, ENTPD1, ENTPD3, EOMES, EPHB1, EPHB3, EPHB4, EPOR, EPSTI1, ERFE, ERGIC1, ERH, ERICH1, ERV3-1, ESAM, ESRRA, ESYT1, ETV6, EVC2, EXD2, EXOC6B, EXT2, EXTL3, EZH1, F13A1, F5, FADS1, FAIM, FAIM2, FAM117A, FAM124B, FAM131B, FAM13A, FAM149B1, FAM151B, FAM174A, FAM174B, FAM177A1, FAM209A, FAM3C, FAM53C, FAM89A, FAM8A1, FAM91A1, FANCL, FAP, FBLN7, FBRS, FBXL13, FBXL20, FBXL5, FBXL8, FBXO2, FBXO38, FBXO44, FBXO5, FBXW4, FCGR2A, FCHO2, FERMT2, FEZ1, FFAR3, FGD3, FGF2, FHDC1, FHIP1B, FHIP2B, FHIT, FIGN, FKBP7, FLOT1, FLOT2, FMNL2, FMNL3, FMOD, FNDC3A, FNDC3B, FNIP1, FOLR3, FOSL2, FOXO3, FPR3, FRAS1, FRAT1, FRAT2, FREM1, FRMD3, FRY, FTH1, FTO, FUCA1, FUT7, FUZ, FXN, FYTTD1, FZD6, G0S2, GAB2, GABARAPL1, GABARAPL2, GABRB2, GABRB3, GADD45B, GAK, GALNS, GALNT14, GARRE1, GAS2L1, GBA1, GBP1, GBP2, GCA, GCAT, GDAP2, GDE1, GDPD3, GFRA2, GFUS, GGTA1, GIT2, GLB1L, GLI3, GLIS3, GLO1, GLP1R, GLRX5, GLUD1, GMPR2, GNAQ, GNAS, GNB2, GNE, GNG10, GNG11, GNL3, GOLGA6L10, GOLGA7, GOLGA8M, GOLGA8N, GOLGA8O, GOLGA8R, GOLM1, GOLM2, GOLPH3L, GORASP1, GP9, GPANK1, GPR146, GPR155, GPR18, GPR27, GPR35, GPR63, GPRC5B, GPRC5C, GPSM1, GPX1, GPX7, GRAMD1A, GRAMD2B, GRB2, GREM2, GRID1, GRK2, GRSF1, GRTP1, GSK3B, GSTA4, GSTM2, GSTM4, GSTP1, GTF2H2, GTF2H2C, GTPBP1, GTPBP2, GUCY1B1, GZMA, H1-6, H2AC6, H2BC18, H2BC21, H3-3A, H3-3B, H3-7, H4C15, HACD3, HACD4, HAL, HAPSTR1, HAUS4, HBG2, HCAR2, HCAR3, HDAC11, HDAC4, HDAC9, HDHD2, HEBP2, HECTD1, HELZ2, HEMK2, HERC4, HERC5, HERPUD2, HGS, HGSNAT, HID1, HIF1A, HINT1, HIVEP1, HKDC1, HLA-E, HLX, HMGB2, HMGCS1, HMGN3, HNRNPA0, HNRNPA1, HNRNPAB, HOMER3, HOPX, HORMAD1, HOXA1, HOXA10, HOXA3, HOXA5, HOXA9, HOXB2, HOXB4, HOXB7, HOXC4, HPN, HRAS, HSD17B11, HSD3B7, HSDL2, HSF2, HSH2D, HSP90B1, HSPA1A, HSPA1L, HSPA6, HSPBAP1, HTATIP2, HTRA1, HUNK, HYCC2, IARS2, IBTK, ICA1L, IDH3A, IDO1, IFFO2, IFI16, IFI27, IFI44, IFI44L, IFI6, IFIH1, IFIT1, IFIT2, IFIT3, IFIT5, IFITM2, IFNAR1, IFNAR2-IL10RB, IFNGR2, IFRD1, IFT22, IFT56, IGF1R, IGF2R, IGFBP2, IGFBP7, IL10RB, IL15, IL17RA, IL1B, IL1R1, IL34, IL6R, ILF2, ILK, INCENP, ING1, INPP5A, INTS14, INTS3, IP6K1, IP6K2, IPMK, IQGAP1, IQSEC1, IRAG1, IRAG2, IRAK3, IRF1, IRF2, IRF7, IRF9, ISG15, ISL2, ITGA2B, ITGB3, ITGB5, ITM2B, ITM2C, ITPRIP, ITPRIPL1, JAM3, JHY, JKAMP, JMJD1C, JPT1, JUP, KANK3, KANSL1L, KAT14, KAT2B, KAT6A, KATNIP, KAZN, KBTBD7, KCNH3, KCNJ2, KCNQ3, KCTD2, KCTD21, KDM1A, KDM1B, KDM4B, KDM6B, KHDRBS1, KIAA0040, KIAA0232, KIAA0319, KIAA0319L, KIAA0825, KIAA1958, KIDINS220, KIF13A, KIF1B, KIF3A, KIF3C, KIF5A, KIFBP, KLC1, KLC2, KLF14, KLF6, KLF7, KLHL11, KLHL12, KLHL2, KLHL21, KLHL42, KLRD1, KPNB1, KREMEN1, KRR1, LAMA2, LAMTOR4, LANCL1, LANCL2, LAPTM4B, LARP1B, LASP1, LBR, LDB2, LEP, LETM1, LGALS1, LGALS3BP, LGALSL, LILRA5, LILRA6, LILRB5, LIMK2, LIN7A, LINS1, LIPT2, LITAF, LLGL1, LMNB1, LMO2, LMTK2, LOC122455342, LOC122539214, LOC124904411, LOC400499, LONRF2, LOXL3, LPAR2, LPAR3, LPGAT1, LPP, LRFN1, LRFN2, LRG1, LRP10, LRP11, LRP5, LRRC4, LRRC41, LRRC49, LRRC75A, LRRC75B, LRRK2, LRSAM1, LRWD1, LSMEM1, LTBR, LTV1, LY6G6F, LY96, LYRM1, LYSMD1, LYST, LZIC, MAB21L3, MACF1, MAEA, MAGEF1, MAGI2, MAGI3, MAGOH, MAK, MALL, MANBA, MANSC1, MAP1A, MAP1B, MAP2K3, MAP2K4, MAP2K6, MAP3K11, MAP3K2, MAP3K6, MAP4K4, MAP7, MAP9, MAPK1, MAPK14, MAPK3, MAPK9, MAPKAPK2, MAPRE3, MARCHF7, MARF1, MARK2, MARK3, MARS1, MATR3, MAU2, MAX, MB21D2, MBD6, MBOAT1, MBOAT2, MBOAT7, MCAM, MCL1, MCOLN3, MCTP1, MDM2, MED13L, MED25, MEGF9, MEIS1, MELTF, MEOX1, MESP1, METRNL, METTL18, METTL2A, METTL9, MEX3C, MFSD11, MGAM2, MGRN1, MICU1, MICU3, MIEF1, MIIP, MINDY1, MIOS, MIPEP, MIPOL1, MKLN1, MLXIPL, MME, MMEL1, MMP15, MMP28, MOAP1, MOB1B, MOB3A, MOCS2, MORN2, MPIG6B, MPL, MPPE1, MPRIP, MPZL3, MRFAP1L1, MRFAP1L2, MROH7, MROH8, MRPL13, MRPL19, MRPS14, MRPS23, MRTO4, MSANTD3, MSL1, MSRA, MSRB1, MSRB2, MT1E, MT2A, MTA2, MTA3, MTARC1, MTF1, MTG2, MTHFS, MTMR10, MTMR3, MTMR6, MTMR9, MTPN, MTURN, MTX1, MVB12B, MVP, MX1, MX2, MXD1, MXD3, MYADM, MYBPC3, MYD88, MYH7B, MYL4, MYL9, MYO10, MYO1B, N4BP1, NAA15, NAA20, NAALAD2, NABP1, NADK, NAE1, NAMPT, NARF, NARS2, NATD1, NAXE, NBR1, NCALD, NCDN, NCF1, NCF4, NCKAP5, NCOA1, NCOA2, NCOA4, NCR3, NCSTN, NDE1, NDEL1, NDFIP1, NDN, NDRG2, NDUFB3, NDUFB6, NECAP2, NEDD4L, NEDD9, NEFL, NENF, NEU1, NF1, NFAT5, NFATC2, NFE2L2, NFIL3, NFKBIZ, NFYC, NIBAN1, NIPAL2, NIT1, NKAPL, NLRP1, NLRP12, NLRP2, NLRP6, NMI, NMT2, NMUR1, NNT, NOL3, NOP10, NOTCH1, NOTCH4, NOVA1, NPEPPS, NPHP1, NPIPA2, NR1H2, NRBF2, NRDC, NRG4, NRN1, NRP1, NSFL1C, NSUN3, NT5C2, NT5C3A, NT5C3B, NT5E, NTM, NUB1, NUBP1, NUCB1, NUCLEOLIN, NUDT5, NUFIP1, NUFIP2, NUMB, NUP205, NUP214, NUP50, NUP98, NXN, OAS3, OASL, OBI1, OCLN, OGA, OLA1, OLAH, OPLAH, OR2C3, OR52K1, OR52K2, OS9, OSBP2, OSBPL1A, OSBPL2, OSBPL6, OSBPL9, OSM, OTX1, P3H3, PACSIN2, PAFAH1B2, PANK2, PAPPA2, PAPSS2, PAQR7, PAQR9, PARD3B, PARP12, PARP14, PARP3, PARP9, PARVA, PATJ, PATL1, PAWR, PAXIP1, PBRM1, PBX2, PCBP4, PCDH18, PCDHB2, PCDHB5, PCDHGC5, PCGF6, PCLO, PCMTD1, PCNX1, PCP2, PCSK6, PDCD1LG2, PDCD2L, PDCD7, PDCL3, PDE12, PDE3A, PDE4C, PDGFD, PDGFRA, PDLIM7, PDPK1, PDRG1, PDXK, PEAR1, PEBP1, PELI1, PELI2, PEX11G, PEX5, PFKFB3, PFKFB4, PFKM, PGBD5, PGS1, PHB1, PHC2, PHF10, PHF12, PHF20L1, PHF21A, PHKG1, PHLDA1, PHTF1, PICALM, PIGB, PIGO, PIK3CD, PINLYP, PIP4P2, PIP5K1A, PISD, PITPNA, PKD1L3, PKN2, PKN3, PKNOX1, PLA2G4C, PLA2G4F, PLAAT1, PLAUR, PLBD1, PLCB4, PLCE1, PLCXD2, PLEKHA8, PLEKHG5, PLEKHM1, PLEKHM3, PLIN4, PLIN5, PLOD2, PLPP7, PLPPR2, PLSCR1, PLSCR4, PLXDC2, PLXNA4, PLXNB1, PLXNC1, PLXND1, PNMA1, PNMA8A, PNMT, POFUT2, POFUT3, POGK, POGLUT3, POLB, POLD3, POLE2, POLE3, POLR1A, POLR1F, POLR2A, POLR2B, POMGNT1, POR, POU5F1, PPDPF, PPFIA1, PPM1E, PPM1F, PPP1R12B, PPP1R15A, PPP1R21, PPP1R3B, PPP3R1, PPP4R1, PRAG1, PRDM5, PRDX5, PREX1, PRKAR1A, PRKAR1B, PRKD2, PRKDC, PRKN, PRMT2IP, PRNP, PROX1, PRPF19, PRPH2, PRR13, PRR16, PRRT3, PRSS21, PRTFDC1, PRUNE1, PRXL2A, PRXL2B, PSEN1, PSENEN, PSMC2, PSMC3, PSMD13, PSMD14, PSME3, PTCH1, PTCRA, PTGES3L, PTGFR, PTGR1, PTP4A1, PTPMT1, PTPRB, PTPRJ, PTPRR, PTTG1IP, PTTG2, PVR, PWP1, PXN, PYGL, PYGM, PYM1, PYURF, QNG1, QPCT, QTGAL, RAB11FIP1, RAB11FIP3, RAB11FIP5, RAB19, RAB20, RAB24, RAB31, RAB33B, RAB3A, RAB3C, RAB3D, RAB5A, RAB5IF, RAB7A, RAB7B, RAC1, RAD51B, RADIL, RAF1, RAI1, RALB, RALGAPA2, RANBP1, RAP1GAP, RAPGEF2, RARA, RASGRP4, RASSF8, RB1CC1, RBBP4, RBCK1, RBFOX2, RBM23, RBM33, RBM44, RBM45, RBM47, RBMS2, RBMXL1, RBPMS2, RC3H1, RCBTB2, RCN1, RCN2, RCN3, RDH14, REC8, RECK, RELL1, RELN, RELT, REM2, RERE, RESF1, RFESD, RFTN1, RFX2, RFX3, RFXAP, RGL2, RGL3, RGMB, RGPD2, RGS14, RGS16, RGS2, RGS9, RHOT1, RICTOR, RIGI, RIN2, RIOK3, RMND5A, RNASEL, RNF11, RNF114, RNF13, RNF130, RNF141, RNF149, RNF150, RNF166, RNF167, RNF169, RNF185, RNF213, RNF24, RNF6, RNF8, ROBO1, ROBO4, ROPN1L, ROR2, RPL3L, RPRD1A, RPS6KA5, RRAGD, RRAS2, RRM2B, RRN3, RRP12, RSAD2, RSBN1L, RSL1D1, RSPH9, RSRP1, RSU1, RTF2, RTKN, RTL6, RTN2, RTN3, RUBCNL, RXRA, RXRB, S100A11, S100Z, S1PR1, S1PR4, SAMD12, SAMD13, SAMD14, SAMD4B, SAMD8, SAMD9L, SARS1, SASS6, SAXO2, SAYSD1, SBF2, SBNO2, SCAP, SCARF1, SCCPDH, SCLT1, SCN1B, SCN4B, SCO2, SCOC, SCYL2, SDAD1, SDCBP, SDE2, SDF2, SEC14L1, SECISBP2, SECTM1, SELENON, SELENOP, SELP, SEMA3A, SEMA3B, SEMA4B, SEMA4C, SEPHS1, SEPTIN8, SERINC3, SERPINE2, SERPING1, SERPINH1, SESN1, SET, SF3B3, SFT2D1, SFXN5, SGIP1, SH2B2, SH3BGRL2, SH3BP2, SH3BP5L, SHC2, SHE, SHISA5, SHKBP1, SHLD2, SHOC2, SIAE, SIAH2, SIDT2, SIGLEC8, SIK3, SIPA1L1, SIRT7, SKAP1, SKAP2, SKIC2, SLC12A3, SLC12A6, SLC12A9, SLC16A11, SLC16A14, SLC19A1, SLC22A1, SLC22A4, SLC22A5, SLC24A3, SLC25A15, SLC25A21, SLC25A32, SLC25A36, SLC25A37, SLC25A4, SLC25A44, SLC26A8, SLC29A1, SLC2A13, SLC2A3, SLC30A4, SLC35A3, SLC35D1, SLC35G2, SLC36A1, SLC37A3, SLC44A2, SLC45A4, SLC49A4, SLC5A5, SLC6A15, SLC6A19, SLC6A6, SLC71A2, SLC7A8, SLC9A8, SLC9D1, SLIT1, SLITRK5, SMAD3, SMAD5, SMARCE1, SMC3, SMCHD1, SMG7, SMIM15, SNAP23, SNAPIN, SNN, SNX11, SNX13, SNX18, SNX25, SNX27, SNX3, SNX9, SOCS3, SOCS6, SORBS1, SORBS3, SORL1, SOS2, SP1, SP100, SP110, SP3, SPAG9, SPATA33, SPEF2, SPG11, SPON1, SPOPL, SPRED2, SPX, SQOR, SRA1, SRBD1, SRCIN1, SREK1IP1, SRGN, SRPK1, SRPK2, SS18, SSB, SSH2, SSU72, ST3GAL2, ST3GAL4, ST6GALNAC2, ST8SIA4, STAC, STAT2, STAT3, STAT5B, STAT6, STAU1, STEAP4, STING1, STK38L, STK39, STK40, STMP1, STRADA, STT3A, STX10, STX11, STX16, STX3, STXBP6, SULF2, SUN1, SUPT16H, SUPT20H, SUSD6, SYCE1, SYN2, SYNJ1, SYPL1, TAB2, TAF11L2, TAGLN2, TALDO1, TANC1, TANC2, TANK, TAP1, TATDN3, TBC1D1, TBC1D12, TBC1D14, TBC1D16, TBC1D22A, TBC1D30, TCAF1, TCIRG1, TCP11L2, TDP2, TDRD3, TECPR2, TENT4A, TES, TESK2, TET2, TFDP1, TFPI, TGFA, TGFB1I1, TGFB2, TGFB3, TGFBR2, TGFBRAP1, THEM5, THOC5, THUMPD3, TIMP2, TIPE1, TJP1, TJP2, TK2, TKT, TLCD3A, TLCD5, TLE3, TLE4, TLN1, TLR4, TLR5, TM6SF1, TMCC1, TMCC3, TMEM109, TMEM117, TMEM119, TMEM120A, TMEM127, TMEM132B, TMEM132C, TMEM132E, TMEM140, TMEM158, TMEM165, TMEM192, TMEM201, TMEM255B, TMEM273, TMEM33, TMEM43, TMEM44, TMEM45B, TMEM51, TMEM62, TMEM79, TMEM88, TMEM8B, TMIE, TMOD2, TMTC1, TMUB2, TNFAIP6, TNFRSF1A, TNFSF10, TNFSF13B, TNNI2, TOB1, TOM1, TOM1L1, TOMM34, TOP2B, TOPORS, TOR1AIP2, TOR1B, TOX4, TP53BP1, TP53I11, TP53I3, TPBG, TPD52L2, TPM1, TPST1, TRAFD1, TRANK1, TRAPPC14, TRAPPC2B, TRAPPC8, TREML1, TRHDE, TRIB1, TRIL, TRIM2, TRIM21, TRIM22, TRIM25, TRIM27, TRIM38, TRIM47, TRIM5, TRIM6, TRIM68, TRIM9, TRIP6, TRMT1L, TRMT9B, TRPM4, TSC22D4, TSEN34, TSG101, TSHZ3, TSLIG3B, TSPAN3, TSPAN4, TSPAN9, TTC23, TTC28, TTC4, TTC9, TTLL10, TTLL3, TTN, TUBA1A, TUBB2A, TUBB6, TUFT1, TUSC3, TUT7, TWIST2, TXNRD3, TYK2, TYMP, UAP1L1, UBA2, UBA5, UBE2B, UBE2D1, UBE2D3, UBE2H, UBE2QL1, UBE2R2, UBE3B, UBE4B, UBN1, UBR2, UBR5, UBTD2, UBXN2B, UBXN7, UIMC1, ULK1, ULK2, UNC119, UNC13B, UNG, URGCP, URI1, USB1, USF1, USP10, USP14, USP15, USP18, USP25, USP28, USP3, USP32, USP4, UTP3, VAMP3, VAMP5, VAPA, VASP, VCPKMT, VDAC1, VENTX, VIL1, VIPR2, VMP1, VNN2, VPS13B, VPS39, VPS54, VPS8, VPS9D1, VSIG10, VSIR, VSTM4, VWF, WAC, WASF3, WASHC2A, WASHC2C, WASHC4, WDFY3, WDR17, WDR26, WDR5, WDR55, WDR82, WDSUB1, WIPF2, WIPI2, WLS, WNT11, WNT5B, WSB2, WWP2, WWTR1, XAF1, XBP1, XCL2, XKR8, XPA, XPC, XPO6, XPR1, XRCC6, XRN1, YES1, YIPF1, YIPF3, YOD1, YTHDF2, YTHDF3, YWHAQ, ZBTB18, ZBTB34, ZBTB38, ZBTB39, ZC2HC1C, ZC3H11A, ZC3H12C, ZC3HAV1, ZCCHC2, ZDHHC17, ZDHHC18, ZDHHC23, ZDHHC5, ZEB1, ZFAND3, ZFP28, ZFP30, ZFP36, ZFP36L1, ZFP64, ZFP90, ZFR, ZFTRAF1, ZFYVE16, ZFYVE9, ZKSCAN2, ZMYM4, ZMYND11, ZMYND15, ZNF121, ZNF135, ZNF146, ZNF17, ZNF175, ZNF18, ZNF180, ZNF181, ZNF189, ZNF200, ZNF22, ZNF234, ZNF25, ZNF256, ZNF260, ZNF267, ZNF281, ZNF282, ZNF287, ZNF300, ZNF302, ZNF304, ZNF32, ZNF341, ZNF354C, ZNF358, ZNF366, ZNF385B, ZNF395, ZNF404, ZNF416, ZNF418, ZNF428, ZNF438, ZNF445, ZNF45, ZNF462, ZNF469, ZNF470, ZNF487, ZNF491, ZNF514, ZNF516, ZNF532, ZNF543, ZNF546, ZNF549, ZNF551, ZNF552, ZNF568, ZNF571, ZNF585B, ZNF586, ZNF594, ZNF615, ZNF618, ZNF621, ZNF623, ZNF624, ZNF646, ZNF662, ZNF664, ZNF677, ZNF687, ZNF697, ZNF71, ZNF746, ZNF790, ZNF829, ZNF83, ZNF839, ZNF853, ZNF880, ZNF888, ZNFX1, ZSCAN16, ZSCAN29, ZSWIM6, ZYX

Column: 13073_2023_1169_MOESM3_ESM.xlsx-Table_S22-Unnamed_3
Genes (351): ABCA13, ABHD17B, ABRAXAS2, ACAA2, ACAD10, ACBD5, ACBD6, ADCY4, ADGRG1, ADM, AKR1C3, ALS2CL, AMDHD2, ANK3, ANKRD50, ANKRD55, ANKS1B, ARFGEF3, ARPP19, ARVCF, ASNSD1, ASPRV1, ATP6V0A1, ATXN7, AZU1, B3GNT9, BCAM, BDKRB2, BET1L, BORCS8, BPI, C19orf25, C1orf216, CA8, CALU, CAMP, CBX7, CCDC43, CD274, CD34, CDH6, CDO1, CEACAM6, CEACAM8, CENPK, CERCAM, CHST10, CLIC6, CLINT1, CMKLR1, CMTR2, CNTNAP1, COG4, COL13A1, COL17A1, COL8A2, COPS4, COX16, CPNE3, CREB5, CRELD2, CRISP3, CTSG, CX3CR1, CXXC4, CYBC1, CYP4B1, CYSTM1, DBI, DCAF17, DCLRE1A, DDOST, DDX21, DDX43, DDX56, DEFA1, DEFA4, DEK, DENND5A, DGLUCY, DHRS13, DHX29, DHX34, DIP2C, DIS3, DIXDC1, DLGAP2, DNAJB11, DNAJC10, DNAJC8, DNTTIP2, DOCK4, DOK4, DYNLT5, EGLN2, EIF2AK4, EIF2S1, ELANE, ELL, ELOA, ENOSF1, ENPP3, ENPP4, ENTPD2, EPHB1, ERG, ERH, EXOC5, EZH1, FAM174B, FAM20B, FASLG, FBXO45, FCF1, FEN1, FEZ1, FHDC1, FHIT, FIGN, FKBP7, FLYWCH1, FOXP1, FXYD6, FYTTD1, GALNS, GALNT14, GATA2, GGA1, GGH, GLI3, GLO1, GLUD1, GRAMD1A, GREB1, GRSF1, GSC, GTPBP1, GZMA, GZMB, HAT1, HAUS4, HCAR2, HCAR3, HDAC4, HGS, HMGB1, HMGN3, HSF4, HSP90B1, HSPA4, HSPB1, HSPBAP1, HTRA3, IDH3A, IGF1, IGFBP7, IL1R1, INHBA, ITGA8, ITGB8, JUP, KCNC4, KCTD3, KIAA1143, KIFAP3, KLHL11, KLHL36, KLRF1, KPNA3, KRR1, LAMA2, LCN2, LIG4, LIMK2, LIMS2, LINS1, LRRC14, LRRTM4, LSM3, LSMEM1, LTF, M6PR, MAEA, MAGOH, MAML2, MAN1C1, MAPRE3, MARS1, MAU2, MGAT3, MINDY4, MMP8, MOCS2, MORN2, MPO, MPPE1, MRGBP, MRNIP, MRPL51, MUC16, MYLK3, MYNN, MYOM2, MYZAP, NAAA, NABP2, NANP, NCAM1, NHLRC1, NKG7, NLRP6, NOSIP, NOX5, NR1H2, NRAS, NUCLEOLIN, NUS1, OBI1, OBSCN, OGA, OLFM4, OPLAH, PAGR1, PARD3B, PCMT1, PCOLCE2, PCSK4, PDCD1LG2, PDGFRA, PDGFRB, PDIA6, PEX11G, PGS1, PIGB, PIP5K1A, PLIN4, PLSCR4, PLXDC1, PLXNA1, PNMA8B, PNRC2, POFUT2, POLR2B, POLR2K, PPP1R12B, PRDX5, PRF1, PRICKLE2, PROS1, PROX1, PSMA4, PSMC2, PSMC3, PTDSS2, PTPRB, PTPRR, PYGM, PYURF, QNG1, QTGAL, RAB13, RAD51B, RAP1B, RBBP4, RBL2, RCN3, RECQL, REM2, RERE, RFK, RFX2, RGPD2, RNF150, RNF6, RPL7, RPS6KL1, RRAS2, SASH1, SBNO2, SCAP, SCN5A, SCP2, SELENOP, SERINC5, SET, SHLD2, SLC12A9, SLC25A24, SLC35A1, SMAD5, SMC3, SMIM15, SNRPB2, SNRPD1, SNW1, SOCS3, SORBS2, SORCS2, SPON2, SRGAP1, SRGAP3, SRP72, STAT5B, STRAP, SUB1, SUPT16H, SUSD2, TAF7, THAP12, THOC5, TIMM17A, TMCO1, TMEM119, TMEM158, TMEM234, TMEM255B, TMEM272, TMEM63A, TMEM88, TMX1, TOP2B, TP53BP1, TPMT, TRADD, TRIAP1, TRIL, TRIM25, TUFT1, UBE2J2, UBE3B, UQCRB, VDAC3, VPS26A, VPS54, WBP4, WWOX, XPO6, YWHAG, ZC3H12C, ZC3H15, ZCCHC17, ZFP36L1, ZFYVE27, ZHX1, ZNF22, ZNF438, ZNF621, ZNF727, ZNF839, ZNF862, ZW10

Column: 13073_2023_1169_MOESM3_ESM.xlsx-Table_S22-Unnamed_4
Genes (352): ABCA13, ABHD17B, ABRAXAS2, ACAA2, ACAD10, ACBD5, ACBD6, ADCY4, ADGRG1, ADM, AKR1C3, ALS2CL, AMDHD2, ANK3, ANKRD50, ANKRD55, ANKS1B, ARFGEF3, ARPP19, ARVCF, ASNSD1, ASPRV1, ATP6V0A1, ATXN7, AZU1, B3GNT9, BCAM, BDKRB2, BET1L, BORCS8, BPI, C19orf25, C1orf216, CA8, CALU, CAMP, CBX7, CCDC43, CD274, CD34, CDH6, CDO1, CEACAM6, CEACAM8, CENPK, CERCAM, CHST10, CLIC6, CLINT1, CMKLR1, CMTR2, CNTNAP1, COG4, COL13A1, COL17A1, COL8A2, COPS4, COX16, CPNE3, CREB5, CRELD2, CRISP3, CTSG, CX3CR1, CXXC4, CYBC1, CYP4B1, CYSTM1, DBI, DCAF17, DCLRE1A, DDOST, DDX21, DDX43, DDX56, DEFA1, DEFA4, DEK, DENND5A, DGLUCY, DHRS13, DHX29, DHX34, DIP2C, DIS3, DIXDC1, DLGAP2, DNAJB11, DNAJC10, DNAJC8, DNTTIP2, DOCK4, DOK4, DYNLT5, EGLN2, EIF2AK4, EIF2S1, ELANE, ELL, ELOA, ENOSF1, ENPP3, ENPP4, ENTPD2, EPHB1, ERG, ERH, EXOC5, EZH1, FAM174B, FAM20B, FASLG, FBXO45, FCF1, FEN1, FEZ1, FHDC1, FHIT, FIGN, FKBP7, FLYWCH1, FOXP1, FXYD6, FYTTD1, GALNS, GALNT14, GATA2, GGA1, GGH, GLI3, GLO1, GLUD1, GRAMD1A, GREB1, GRSF1, GSC, GTPBP1, GZMA, GZMB, HAT1, HAUS4, HCAR2, HCAR3, HDAC4, HGS, HMGB1, HMGN3, HSF4, HSP90B1, HSPA4, HSPB1, HSPBAP1, HTRA3, IDH3A, IGF1, IGFBP7, IL1R1, INHBA, ITGA8, ITGB8, JUP, KCNC4, KCTD3, KIAA1143, KIFAP3, KLHL11, KLHL36, KLRF1, KPNA3, KRR1, LAMA2, LCN2, LIG4, LIMK2, LIMS2, LINS1, LOC124904411, LRRC14, LRRTM4, LSM3, LSMEM1, LTF, M6PR, MAEA, MAGOH, MAML2, MAN1C1, MAPRE3, MARS1, MAU2, MGAT3, MINDY4, MMP8, MOCS2, MORN2, MPO, MPPE1, MRGBP, MRNIP, MRPL51, MUC16, MYLK3, MYNN, MYOM2, MYZAP, NAAA, NABP2, NANP, NCAM1, NHLRC1, NKG7, NLRP6, NOSIP, NR1H2, NRAS, NUCLEOLIN, NUS1, OBI1, OBSCN, OGA, OLFM4, OPLAH, OR2I1, PAGR1, PARD3B, PCMT1, PCOLCE2, PCSK4, PDCD1LG2, PDGFRA, PDGFRB, PDIA6, PEX11G, PGS1, PIGB, PIP5K1A, PLIN4, PLSCR4, PLXDC1, PLXNA1, PNMA8B, PNRC2, POFUT2, POLR2B, POLR2K, PPP1R12B, PRDX5, PRF1, PRICKLE2, PROS1, PROX1, PSMA4, PSMC2, PSMC3, PTDSS2, PTPRB, PTPRR, PYGM, PYURF, QNG1, QTGAL, RAB13, RAD51B, RAP1B, RBBP4, RBL2, RCN3, RECQL, REM2, RERE, RFK, RFX2, RGPD2, RNF150, RNF6, RPL7, RPS6KL1, RRAS2, SASH1, SBNO2, SCAP, SCN5A, SCP2, SELENOP, SERINC5, SET, SHLD2, SLC12A9, SLC25A24, SLC35A1, SMAD5, SMC3, SMIM15, SNRPB2, SNRPD1, SNW1, SOCS3, SORBS2, SORCS2, SPON2, SRGAP1, SRGAP3, SRP72, STAT5B, STRAP, SUB1, SUPT16H, SUSD2, TAF7, THAP12, THOC5, TIMM17A, TMCO1, TMEM119, TMEM158, TMEM234, TMEM255B, TMEM272, TMEM63A, TMEM88, TMX1, TOP2B, TP53BP1, TPMT, TRADD, TRIAP1, TRIL, TRIM25, TUFT1, UBE2J2, UBE3B, UQCRB, VDAC3, VPS26A, VPS54, WBP4, WWOX, XPO6, YWHAG, ZC3H12C, ZC3H15, ZCCHC17, ZFP36L1, ZFYVE27, ZHX1, ZNF22, ZNF438, ZNF621, ZNF727, ZNF839, ZNF862, ZW10

Column: 13073_2023_1169_MOESM3_ESM.xlsx-Table_S23-Unnamed_3
Genes (311): A2M, ABI3BP, ACOX1, ADAMTS2, ADAMTSL2, AGPAT1, AMDHD2, ANGPTL1, ANKRD29, AOC2, APPL1, ARAP1, ARFGAP1, ARHGAP23, ARL4A, ARMC9, ARPP19, ARSA, ASPRV1, ATP6V0A1, ATP8B1, ATXN10, B3GALNT1, B3GNT8, B3GNT9, BAIAP2, BICC1, BMPR1B, BORCS8, BZW1, C19orf25, C1QTNF7, C3orf38, CALCRL, CASP3, CC2D2A, CCDC170, CCR10, CDO1, CEP112, CEP63, CFH, CHMP2B, CHRNG, CIBAR1, CLDN12, CLMP, CMAS, COL6A6, CPEB1, CPLANE1, CPNE3, CSDC2, CTIF, CYP27A1, CYP3A5, DAZAP1, DBF4B, DCLK2, DDX21, DEDD2, DEK, DENND1B, DGLUCY, DHX29, DHX34, DIS3L, DLGAP2, DNM1L, DNM2, DOCK7, DRG2, DSEL, DTHD1, DTX2, DYNC2I1, E4F1, ECPAS, EDIL3, EEPD1, EID1, EIF2AK4, ELL, ENTPD7, EPHB4, FAM20A, FAM47E, FAM53B, FASTK, FBRS, FBXL16, FBXL2, FBXL20, FBXO46, FBXW10B, FHIP1B, FLCN, FLYWCH1, FRAT1, FST, FUCA1, FZD6, GABRB2, GAK, GALNS, GALNT1, GAREM2, GATA2, GCAT, GPR157, GPR63, GRAMD1A, GREB1L, GRSF1, GSKIP, HGS, HNRNPR, HOXA9, HSBP1L1, HSPB1, ICA1L, IDI1, IGF1R, IGF2R, IL17RB, IMPACT, INPP4A, INPP5F, INSYN2B, INTU, IQSEC3, IRX3, ITGA5, KCNAB1, KCTD3, KDELR3, KDM1A, KDM4B, KIAA1958, KLC1, KLHL21, KLHL42, KRR1, KY, LAMB1, LAMTOR4, LAPTM4B, LARP1B, LIMCH1, LONRF2, LRP11, LRRC14, LRRC41, LRWD1, LTK, LYSMD1, MACROD2, MAEA, MAGEF1, MAGOH, MAP1B, MARS1, MATCAP1, MBD1, MEF2C, MEOX1, MIER3, MLXIPL, MOK, MROH1, MTDH, MYH11, MYL9, MYO1B, NACAD, NACC2, NCF1, NECTIN3, NKAPD1, NOTCH1, NRIP2, NSUN3, NUCKS1, OPLAH, OR2A1, OR2C3, PANK3, PAPPA, PARD3B, PCLO, PDE2A, PFN2, PIAS3, PIGB, PINLYP, PLA2G4F, PLCE1, PLEKHH1, PLN, PLPP7, PLPPR2, PLXNA1, POLR2B, POLR2K, POLR3B, PPFIA1, PPL, PPP1R12B, PPP2R3A, PRDM5, PRDX5, PRKD2, PRXL2A, PSMC2, PTGFRN, PWP1, PYGO2, PZP, QRICH2, RAB11FIP1, RAB34, RAD1, RAF1, RARB, RASAL2, RBFOX2, RBL2, RCHY1, RECQL, REEP3, RGL2, RNASE4, RNF166, RNF6, ROBO1, RUSC2, RWDD1, SAMD4B, SBSPON, SCAP, SCN1B, SCN4B, SCO2, SCP2, SEPTIN10, SET, SF3A3, SH3BP5L, SHROOM3, SIRT6, SLC12A3, SLC12A4, SLC19A1, SLC25A23, SLC45A3, SLC45A4, SMARCE1, SNX27, SNX4, SNX9, SOCS6, SPATA1, SRP72, SYCP2L, TBCA, TDRD3, TJAP1, TJP1, TM4SF1, TMC4, TMED8, TMEM121, TMEM158, TMEM175, TMUB2, TNFRSF14, TPPP, TRAPPC14, TRHDE, TRIM13, TSPAN3, TUSC1, UAP1L1, UBE2J2, UNC13B, USP4, VPS26A, VPS54, WDR55, WDR59, WFIKKN2, WLS, YAP1, ZBTB10, ZC3H12C, ZFP64, ZFTRAF1, ZFYVE26, ZFYVE9, ZMYND11, ZNF112, ZNF197, ZNF300, ZNF304, ZNF366, ZNF516, ZNF532, ZNF543, ZNF662, ZNF746, ZW10

Column: 13073_2023_1169_MOESM3_ESM.xlsx-Table_S23-Unnamed_4
Genes (312): A2M, ABI3BP, ACOX1, ADAMTS2, ADAMTSL2, AGPAT1, AMDHD2, ANGPTL1, ANKRD29, AOC2, APPL1, ARAP1, ARFGAP1, ARHGAP23, ARL4A, ARMC9, ARPP19, ARSA, ASPRV1, ATP6V0A1, ATP8B1, ATXN10, B3GALNT1, B3GNT8, B3GNT9, BAIAP2, BICC1, BMPR1B, BORCS8, BZW1, C19orf25, C1QTNF7, C3orf38, CALCRL, CASP3, CC2D2A, CCDC170, CCR10, CDO1, CEP112, CEP63, CFH, CHMP2B, CHRNG, CIBAR1, CLDN12, CLMP, CMAS, COL6A6, CPEB1, CPLANE1, CPNE3, CSDC2, CTIF, CYP27A1, CYP3A5, DAZAP1, DBF4B, DCLK2, DDX21, DEDD2, DEK, DENND1B, DGLUCY, DHX29, DHX34, DIS3L, DLGAP2, DNM1L, DNM2, DOCK7, DRG2, DSEL, DTHD1, DTX2, DYNC2I1, E4F1, ECPAS, EDIL3, EEPD1, EID1, EIF2AK4, ELL, ENTPD7, EPHB4, FAM20A, FAM47E, FAM53B, FASTK, FBRS, FBXL16, FBXL2, FBXL20, FBXO46, FBXW10B, FHIP1B, FLCN, FLYWCH1, FRAT1, FST, FUCA1, FZD6, GABRB2, GAK, GALNS, GALNT1, GAREM2, GATA2, GCAT, GPR157, GPR63, GRAMD1A, GREB1L, GRSF1, GSKIP, HGS, HNRNPR, HOXA9, HSBP1L1, HSPB1, ICA1L, IDI1, IGF1R, IGF2R, IL17RB, IMPACT, INPP4A, INPP5F, INSYN2B, INTU, IQSEC3, IRX3, ITGA5, KCNAB1, KCTD3, KDELR3, KDM1A, KDM4B, KIAA1958, KLC1, KLHL21, KLHL42, KRR1, KY, LAMB1, LAMTOR4, LAPTM4B, LARP1B, LIMCH1, LONRF2, LRP11, LRRC14, LRRC41, LRWD1, LTK, LYSMD1, MACROD2, MAEA, MAGEF1, MAGOH, MAP1B, MARS1, MATCAP1, MBD1, MEF2C, MEOX1, MIER3, MLXIPL, MOK, MROH1, MTDH, MYH11, MYL9, MYO1B, NACAD, NACC2, NCF1, NECTIN3, NKAPD1, NOTCH1, NRIP2, NSUN3, NUCKS1, OPLAH, OR2A1, OR2C3, PANK3, PAPPA, PARD3B, PCLO, PDE2A, PFN2, PIAS3, PIGB, PINLYP, PLA2G4F, PLCE1, PLEKHH1, PLN, PLPP7, PLPPR2, PLXNA1, POLR2B, POLR2K, POLR3B, PPFIA1, PPL, PPP1R12B, PPP2R3A, PRDM5, PRDX5, PRKD2, PRR33, PRXL2A, PSMC2, PTGFRN, PWP1, PYGO2, PZP, QRICH2, RAB11FIP1, RAB34, RAD1, RAF1, RARB, RASAL2, RBFOX2, RBL2, RCHY1, RECQL, REEP3, RGL2, RNASE4, RNF166, RNF6, ROBO1, RUSC2, RWDD1, SAMD4B, SBSPON, SCAP, SCN1B, SCN4B, SCO2, SCP2, SEPTIN10, SET, SF3A3, SH3BP5L, SHROOM3, SIRT6, SLC12A3, SLC12A4, SLC19A1, SLC25A23, SLC45A3, SLC45A4, SMARCE1, SNX27, SNX4, SNX9, SOCS6, SPATA1, SRP72, SYCP2L, TBCA, TDRD3, TJAP1, TJP1, TM4SF1, TMC4, TMED8, TMEM121, TMEM158, TMEM175, TMUB2, TNFRSF14, TPPP, TRAPPC14, TRHDE, TRIM13, TSPAN3, TUSC1, UAP1L1, UBE2J2, UNC13B, USP4, VPS26A, VPS54, WDR55, WDR59, WFIKKN2, WLS, YAP1, ZBTB10, ZC3H12C, ZFP64, ZFTRAF1, ZFYVE26, ZFYVE9, ZMYND11, ZNF112, ZNF197, ZNF300, ZNF304, ZNF366, ZNF516, ZNF532, ZNF543, ZNF662, ZNF746, ZW10

Column: 13073_2023_1169_MOESM3_ESM.xlsx-Table_S24-Unnamed_3
Genes (133): A2M, ABCA6, ADGRG1, AGAP1, AKR1C1, ALDH1A2, ANGPTL1, ANKRD55, ATP8B1, BDKRB2, BEND7, C1QTNF7, CC2D2A, CD34, CDH6, CEACAM6, CEP68, CERCAM, CFH, CHL1, CHRNG, CLMP, CMTM8, COA7, COL13A1, CRELD2, CRIM1, CSDC2, CTIF, CTSG, CXXC4, CYP3A5, DAAM2, DCLK2, DDX43, DHRS12, DIP2C, DLGAP2, DNAH17, DOCK7, DOK4, EHD2, ELANE, EPB41L4A, ERG, F2RL2, FAM20A, FBLN5, FPR3, FREM1, FST, GALNT14, GASK1A, GREB1, GREB1L, GRIP2, GSDME, HOXA2, HSBP1L1, IFT38, IL17RB, INSYN2B, ITGA9, KLHL29, KY, L3MBTL3, LAMB1, LIMCH1, LIMS2, LONRF2, LRP11, MALRD1, MARK1, MEOX1, MGAT3, MLXIPL, MPO, MRC1, MUC16, MYH10, MYH11, MYLK3, MYOM2, NOVA1, NRIP2, OR2A1, OR2C3, PCDHGA3, PCOLCE2, PDGFRA, PDGFRB, PEX11G, PGCKA1, PHKG1, PINLYP, PLA2G4F, PLAAT3, PLCE1, PLN, PNMA8B, PPL, PTGES, PTPRG, PZP, QNG1, RGL1, RNASE4, ROBO1, ROR2, SERINC5, SHROOM3, SLC12A3, SNX9, SOCS3, SOCS6, SORBS2, SORCS2, SPON2, SRGAP1, SYNPO, TENT5B, TJP1, TMED1, TMEM121, TMEM132B, TMEM272, TRIM2, TSPYL5, ZFYVE9, ZNF112, ZNF438, ZNF543, ZNF727

Column: 13073_2023_1169_MOESM3_ESM.xlsx-Table_S24-Unnamed_4
Genes (134): A2M, ABCA6, ADGRG1, AGAP1, AKR1C1, ALDH1A2, ANGPTL1, ANKRD55, ATP8B1, BDKRB2, BEND7, C1QTNF7, CC2D2A, CD34, CDH6, CEACAM6, CEP68, CERCAM, CFH, CHL1, CHRNG, CLMP, CMTM8, COA7, COL13A1, CRELD2, CRIM1, CSDC2, CTIF, CTSG, CXXC4, CYP3A5, DAAM2, DCLK2, DDX43, DHRS12, DIP2C, DLGAP2, DNAH17, DOCK7, DOK4, EHD2, ELANE, EPB41L4A, ERG, F2RL2, FAM20A, FBLN5, FPR3, FREM1, FST, GALNT14, GASK1A, GREB1, GREB1L, GRIP2, GSDME, HOXA2, HSBP1L1, IFT38, IL17RB, INSYN2B, ITGA9, KLHL29, KY, L3MBTL3, LAMB1, LIMCH1, LIMS2, LONRF2, LRP11, MALRD1, MARK1, MEOX1, MGAT3, MLXIPL, MPO, MRC1, MUC16, MYH10, MYH11, MYLK3, MYOM2, NOVA1, NRIP2, OR2A1, OR2C3, PCDHGA3, PCOLCE2, PDGFRA, PDGFRB, PEX11G, PGCKA1, PHKG1, PINLYP, PLA2G4F, PLAAT3, PLCE1, PLN, PNMA8B, PPL, PRR33, PTGES, PTPRG, PZP, QNG1, RGL1, RNASE4, ROBO1, ROR2, SERINC5, SHROOM3, SLC12A3, SNX9, SOCS3, SOCS6, SORBS2, SORCS2, SPON2, SRGAP1, SYNPO, TENT5B, TJP1, TMED1, TMEM121, TMEM132B, TMEM272, TRIM2, TSPYL5, ZFYVE9, ZNF112, ZNF438, ZNF543, ZNF727

Column: 13073_2023_1169_MOESM3_ESM.xlsx-Table_S25-Unnamed_3
Genes (124): ABI3, ABTB3, ADD2, ADK, AMBRA1, AP1M2, APOBEC2, ARHGEF3, AVIL, B3GNT9, BATF, C1QTNF9, CACNA2D1, CBX3, CCDC142, CCDC28A, CCDC8, CCL28, CD101, CD207, CDC25B, CDH23, CDIP1, CDV3, CILP, CLEC4F, CMTM2, COX6A2, CXCR1, CYP1A1, CYSLTR2, CYTL1, DMRT3, DUSP26, DUSP7, EIF2B1, ELOVL2, ENO3, ETF1, FAM110D, FAM167B, FAM204A, FAM43A, FIGNL2, FOXS1, GABPA, GKAP1, GLCCI1, GPR15, H2AX, HJV, HOXC10, IRX2, ISLR2, ITGA5, ITGB6, KCNJ12, KIF18B, KLF16, KLHL12, LRRC41, LTC4S, MAN1A2, MAP3K7, MAPK8IP2, MEFV, METTL5, MPZL2, MRGBP, MTIF3, MYORG, MYPN, NAGS, NFE2, NOAZFP, NUDT15, OCA2, ORAI1, OSGIN2, PEAK3, PFKFB4, PHOSPHO2, PNLDC1, PPP1R10, PPP2R5A, PRKCQ, PTGIR, PTGS1, RARG, RIPOR2, RMDN1, RPL22L1, RTL10, S1PR4, SBK1, SCARB1, SH2B2, SIM2, SLC14A1, SLC47A1, SMYD1, SPINDOC, SPINT1, SRL, SSB, STING1, STXBP3, STYXL2, SUCLG1, TBXA2R, TCTA, TEX14, TMEM88, TRIM54, TUBA4A, UTP14C, VAX2, VSTM2L, WBP4, ZDHHC16, ZFPM1, ZFR, ZNF25, ZNF676
